Paper: PMC4185344
Source: Rummagene, which extracts columns of genes from supplementary tables. Genes are given as human symbols even where the study used another organism, and not in the table's order.

Column: cr2014113x11.xls-Table_3_Profile_and_expression-Supplementary_information_Table_S8_A_representative_list_of_differentially_expressed_genes_after_loss_of_Baf250a_over_several_time_points
Caption: A representative list of differentially expressed genes after loss of Baf250a over several time points  Click here for additional data file
Genes (17): ATP2A2, CACNA1C, ESRRA, GATA4, GJA1, KCNJ2, NKX2-5, NPPA, PLN, PPARA, PPARG, PPARGC1A, RYR2, RYR3, SCN5A, TBX3, TBX5
